Paper: PMC13812433 (part 2 of 2)
Source: Rummagene, which extracts columns of genes from supplementary tables. Genes are given as human symbols even where the study used another organism, and not in the table's order.

Column: 42003_2026_11232_MOESM3_ESM.xlsx-Top10_UC_co_vs_ITPs_B_cells-overlapping_genes
Genes (6): ATP8A1, CENPB, SLC16A7, SHANK2, SYNE1, PYY

Column: 42003_2026_11232_MOESM3_ESM.xlsx-Top10_UC_co_vs_IOs_B_cells-overlapping_genes
Genes (5): LRRK1, SLC16A7, TTLL5, DUSP22, SLC25A26

Column: 42003_2026_11232_MOESM3_ESM.xlsx-Top10_UC_ITPs_vs_IOs_B_cells-overlapping_genes
Genes (6): ACSF3, FAM81A, BICD2, SLC25A26, INTS1, GLT1D1

Column: 42003_2026_11232_MOESM3_ESM.xlsx-Top10_UC_co_vs_ITPs_T_cells-overlapping_genes
Genes (7): KASH5, CMIP, MVB12B, YPEL5, CDH13, ACTA2, DPYD

Column: 42003_2026_11232_MOESM3_ESM.xlsx-Top10_UC_co_vs_IOs_T_cells-overlapping_genes
Genes (6): DUSP22, CAP2, RABEP1, SHISA3, CFTR, PRDM16

Column: 42003_2026_11232_MOESM3_ESM.xlsx-Top10_UC_ITPs_vs_IOs_T_cells-overlapping_genes
Genes (6): ADARB1, INPP4B, BPGM, CORO2A, SLC1A2, MGAT5

Column: 42003_2026_11232_MOESM3_ESM.xlsx-IEI_DMPs_co_vs_ITPs_B_cells-overlapping_genes
Genes (71): TBX1, LCK, CDCA7, ZNFX1, PAX1, COPA, PIK3R1, NFKB2, VPS13B, SERPING1, FANCA, JAK1, TNFRSF11A, PIK3CG, SLC7A7, NBAS, MECOM, BACH2, THBD, IL12RB2, CD81, ARHGEF1, NOS2, PSTPIP1, IL1RN, ZBTB24, IRF8, GATA2, BCL11B, SLX4, ADA, IL2RA, DOCK2, PIK3CD, MVK, TCF3, OSTM1, NOD2, STAT3, STIM1, NLRP3, CTPS1, STAT5B, CSF2RB, PRF1, RBCK1, BRIP1, LYST, FERMT3, B2M, PRKCD, MSH6, CD8A, ITPKB, POLE2, GFI1, C9, SMARCAL1, MRTFA, TRAF3, C3, NFKB1, CLCN7, POU2AF1, ADAM17, DIAPH1, JAK3, IFNAR1, EXTL3, CARD9, FAT4

Column: 42003_2026_11232_MOESM3_ESM.xlsx-IEI_DMPs_co_vs_IOs_B_cells-overlapping_genes
Genes (22): IL2RA, BCL11B, CD81, POU2AF1, RHOH, JAK3, TTC7A, CTPS1, SH3BP2, TRAF3, CARD14, TGFBR2, CLCN7, IL2RB, MAP3K14, JAK1, TERT, MECOM, RAC2, ISG15, TLR3, GFI1

Column: 42003_2026_11232_MOESM3_ESM.xlsx-IEI_DMPs_ITPs_vs_IOs_B_cells-overlapping_genes
Genes (25): IL12RB2, FANCA, BACH2, CASP10, BCL11B, RBCK1, RASGRP1, IL2RB, C2, ZAP70, PIK3CD, NOS2, CARD9, IL2RA, DNASE1L3, CD81, SH3BP2, PRKCD, UNG, ITPKB, IKZF2, CD70, TMC8, ARHGEF1, EXTL3

Column: 42003_2026_11232_MOESM3_ESM.xlsx-IEI_DMPs_co_vs_ITPs_T_cells-overlapping_genes
Genes (229): IKZF1, VPS45, ITPKB, CD8A, CASP8, IGLL1, TGFBR1, COPA, SEMA3E, POLR3A, IFNGR2, C1R, IL17RA, CASP10, TGFBR2, FAT4, TRAF3, ITGB2, AP3D1, TNFRSF13C, TBK1, AICDA, MCM4, C2, BLNK, AK2, PAX1, IL7R, IKBKB, PLCG2, G6PC3, PSMB9, NOD2, ELANE, RORC, NFKB1, CEBPE, SLC29A3, STAT3, TNFRSF11A, REL, IL36RN, SMARCAL1, TERT, NFAT5, ZBTB24, TGFB1, TNFSF11, LYST, PSMB8, SP110, TET2, EPG5, LCK, C8A, SLC39A7, ERCC4, ATM, FANCA, MSH6, BACH2, POU2AF1, ITK, MVK, RELB, IKZF2, C1S, RNF168, TCIRG1, CHUK, RBCK1, THBD, C3, MECOM, PEPD, OSTM1, LRBA, C1QA, FANCC, HCK, RFWD3, TP53, LSM11, RHOG, PIK3CG, RAG2, C8B, DEF6, CIITA, CLPB, FANCM, ATAD3A, TICAM1, EXTL3, UNC93B1, NFKBIA, IL12RB2, IL12RB1, CTPS1, PIK3R1, PTPRC, IKZF3, BCL11B, RAD51C, USP18, TLR3, RHOH, C1QC, STAT5B, IL1RN, PRKDC, TFRC, USB1, PSTPIP1, GATA2, NBAS, PIK3CD, TBX21, ARHGEF1, HAVCR2, CARD11, TNFRSF1A, MAPK8, MRTFA, CTNNBL1, ZNFX1, DNASE1L3, ADAM17, GINS1, SH3BP2, PSMG2, TAPBP, NFE2L2, ITCH, CD79A, RPSA, AP1S3, MAP3K14, CCBE1, NLRP1, IL21R, CD46, DIAPH1, RFX5, BRIP1, WDR1, DOCK2, GFI1, MAD2L2, STK4, JAK1, TNFRSF9, ORAI1, DNMT3B, STX11, CLCN7, IL18BP, SYK, CFTR, NOS2, SMARCD2, MAN2B2, INO80, RAB27A, C1QB, NLRC4, CD55, RASGRP1, SAMD9, SKIC2, C7, NCF4, SPINK5, RAC2, CTSC, STIM1, CFH, SPI1, PARN, STAT1, DOCK8, ERCC6L2, VPS13B, LPIN2, C9, NLRP3, LIG4, CSF3R, CD70, TCN2, CARD14, PDCD1, CD81, CD59, IFNAR1, IL21, RAG1, KMT2A, AIRE, TMC8, TCF3, CD28, SLX4, IRF7, CSF2RB, FPR1, IL17RC, POLE2, DCLRE1C, FCN3, IL2RB, CD3E, C6, FERMT1, ADA, IL6R, PTEN, CFD, FERMT3, HYOU1, CTLA4, CHD7, IRF8, TTC7A, IL6ST, SLC7A7, SNX10, RAD51, STING1

Column: 42003_2026_11232_MOESM3_ESM.xlsx-IEI_DMPs_co_vs_IOs_T_cells-overlapping_genes
Genes (69): PARN, DNASE1L3, ATAD3A, TNFSF11, AK2, VPS13B, LRBA, BLNK, C8A, C2, PLCG2, ITGB2, CASP10, IL17RC, STK4, BACH2, CHD7, CSF3R, HCK, NOD2, ZAP70, IRF3, CARD14, IGLL1, NFKBIA, TNFAIP3, IL2RA, C3, CD81, CCBE1, NOS2, IL6R, CLPB, ELANE, TCF3, SEMA3E, PEPD, IL10RA, C9, EXTL3, C1QB, TAPBP, PAX1, CORO1A, NBAS, ISG15, OSTM1, DNMT3B, IKZF1, TNFRSF11A, THBD, SMARCD2, MVK, CIITA, TIRAP, NCF4, JAK1, TGFB1, GFI1, CTPS1, TERT, MECOM, CD70, WDR1, GATA2, SLC7A7, CFTR, IL1RN, BRIP1

Column: 42003_2026_11232_MOESM3_ESM.xlsx-IEI_DMPs_ITPs_vs_IOs_T_cells-overlapping_genes
Genes (155): CASP10, RASGRP1, CTNNBL1, IFNAR1, ITCH, CARD14, MCM4, PSTPIP1, SH3BP2, SMARCD2, ITGB2, SLX4, LPIN2, IKZF2, COPA, NLRP12, TNFSF11, NFAT5, NFKB1, SPINK5, PIK3R1, TMC8, MVK, CIITA, TGFBR1, BRIP1, MAP3K14, SLC39A7, NOD2, LRBA, C2, STAT3, FAT4, RHOG, ARHGEF1, MRTFA, WRAP53, AIRE, TMC6, RFX5, CHUK, CTC1, REL, CASP8, PEPD, SAMHD1, CD3E, STAT1, RPSA, IL21R, IL10, RORC, EXTL3, HYOU1, CHD7, TNFRSF13B, IL7R, EPG5, IL12RB1, INO80, POU2AF1, SAMD9, SMARCAL1, PSMB9, POLE2, ADA, NLRP3, CD79A, DEF6, IRF4, MAPK8, IL18BP, ITPKB, TET2, LYST, STIM1, IFIH1, VPS13B, GFI1, STAT5B, DOCK2, TNFRSF1A, CSF2RB, POLR3A, TBX21, WDR1, PTEN, IFNGR2, PDCD1, RIPK1, PLCG2, ELANE, BACH2, ZBTB24, CDCA7, IL2RA, TRAF3, IL12RB2, PTPRC, SPI1, IL6ST, CD81, TGFBR2, ERCC4, PAX1, RAB27A, VPS45, TERT, PIK3CG, IKZF1, FANCM, TPP2, ITK, FANCA, CARD11, PIK3CD, IRF8, CD8A, JAK1, RHOH, TNFRSF9, HCK, BCL11B, RNASEH2B, NLRP1, AP3B1, CDC42, CTSC, IL17RA, IL21, MAN2B2, CCBE1, IL1RN, IKBKB, FCHO1, SLC29A3, ORAI1, TOP2B, CLCN7, TCF3, ATM, NLRC4, DIAPH1, OSTM1, SKIC2, LCK, IL6R, CD55, TGFB1, RAC2, SNX10, KMT2A, FERMT3, IKZF3, PSMB8

Column: 42003_2026_11232_MOESM4_ESM.xlsx-DMRs_co_vs_ITPs_B_cells-symbol; 42003_2026_11232_MOESM4_ESM.xlsx-Fisher_b_co_vs_ITPs-symbol
Genes (278): GNAS, GDNF, DOCK1, SPRY2, FADS1, DYDC1, NKX6-1, TMEM108, TRIQK, BHLHE23, AADAT, ZNF835, RBP1, SNCA, COL4A1, ECRG4, ZNF502, PCDHAC1, LYNX1, ADAMTS14, ADAMTS9, NLRP7, DSCAM, KLF6, SHISA2, VAX2, RALYL, IL12RB2, DACH1, FAM47E-STBD1, SNAP91, EDNRB, LMX1A, PRKG1, ZIC4, ZFR2, DPYS, WNT9B, CSMD1, VAX1, NID1, EVA1A, CDH8, LMO3, EPB41L3, PENK, NOVA1, PNMA2, ADAMTS5, SPOCK1, NKAIN4, LBX1, SUMF1, VSTM1, NEUROG1, PTF1A, AGAP1, INSC, RASEF, NKX2-6, CDH4, CADM2, LRRTM1, NXPH2, TPPP3, POU6F2, IRS2, SYT9, PDGFC, KITLG, HELT, IGFBP7, NRXN1, PTPRT, CNTNAP2, IFITM2, NKX2-1, GALNTL6, TMTC1, BNC1, ALX1, CRISP2, CDH2, VENTX, ZFPM2, TAGLN, NETO1, NKX6-2, ALX4, ZSCAN18, HTRA1, SALL1, GRB10, SLC24A4, GRP, SYT6, GALR1, CHRNA3, FAT1, CDH11, TMEM176B, DYSF, TRAM1L1, CYP24A1, ROBO3, GABRB3, GPRC5C, MATN3, DZIP1, THBD, OR2I1, DLGAP1, PLXDC2, HOXA5, ATOH1, IRX3, TRH, GRM7, SEL1L2, EPHA5, ST6GALNAC3, NCAM2, SLC18A3, RIPPLY2, BOLL, ZNF471, LRRC32, KLF4, KCNIP1, SOX14, MMP2, FXYD6, DPP6, HMGCLL1, PLPPR5, SHISA9, MUC8, SOX21, SMIM43, NEFL, GABRG3, CACNB2, UNC5D, HS3ST6, L3MBTL4, ADGRL3, SEPTIN10, CRYBA2, OTX2, GABRA4, INS-IGF2, ST6GAL2, PTPRM, FAM163A, ARRDC4, IGFBP3, ADGRL2, FBN2, NPAS3, GALNT17, FGF3, NEBL, NINJ2, SLC6A2, DAPK1, PDXK, FEZF1, GLB1L, CADPS2, CXCR5, WT1, NTSR1, RBP4, ERICH1, ARPIN, GLRB, NALF1, TACR1, KCNE1, EDIL3, INSYN2A, CYTH1, ADGRA1, PAX8, GNMT, LHX9, HS3ST1, CPNE8, OSTM1, CYYR1, ASCL2, GALNT13, NTM, ARHGEF10, FAM110C, BTBD3, COBL, SEMA3D, SCGB3A1, FOXI2, DBX2, CRY1, SLITRK5, SIM2, AJAP1, CLEC14A, EDN3, MDGA2, GULP1, MAGI2, RNF39, CELF4, FOXL2, RBM24, CHST13, NPR3, PCDH7, MKX, KDR, IRX4, CFAP90, CHRM3, CIDEA, LAMA1, TFAP2C, RSPO2, SP8, ZIC1, LUZP2, ETV1, LRAT, LMX1B, HOXA6, DCLK1, GSC, NKX3-2, ABTB3, ALDH1L1, UNC5C, TAL1, SLC16A12, GBX2, CNTN4, FOXK1, TBX5, GDF10, HAND1, GRIK3, HAND2, MSX2, HOOK1, FAM184B, DSC2, PHOX2A, STK32B, DGKI, SEMA3C, SVEP1, IDH2, SFRP1, GNAI1, MLPH, GJB6, IRX2, ADAMTS2, SLC32A1, GATA3, NPBWR1, PLD5, ARL4A, GATA5, LOX, CLPTM1L, SOSTDC1, ASB2, CA10, RBFOX1, GUCY1B1

Column: 42003_2026_11232_MOESM4_ESM.xlsx-DMRs_co_vs_IOs_B_cells-symbol; 42003_2026_11232_MOESM4_ESM.xlsx-Fisher_b_co_vs_IOs-symbol
Genes (22): RHOH, SMC1B, NPAS3, ATP8A2, POU6F2, GPR35, GLB1L, UTS2B, TRPC3, DPYS, PTCHD4, ZFP57, NINJ2, GRID1, CRISP2, FGFR2, LDHC, PAX8, ZNF714, DOK7, RHOJ, LY6G5C

Column: 42003_2026_11232_MOESM4_ESM.xlsx-DMRs_ITPs_vs_IOs_B_cells-symbol; 42003_2026_11232_MOESM4_ESM.xlsx-Fisher_b_ITPs_vs_IOs-symbol
Genes (15): DTX1, CCR6, MUC8, TNNT1, DUSP22, NLRP7, TTYH1, CES1, NFATC1, CLPTM1L, ZFP57, TBCD, DIP2C, NXPH2, LPCAT1

Column: 42003_2026_11232_MOESM4_ESM.xlsx-DMRs_co_vs_ITPs_T_cells-symbol; 42003_2026_11232_MOESM4_ESM.xlsx-Fisher_t_co_vs_ITPs-symbol
Genes (282): KLHL1, DCC, ADAMTS13, LRRTM1, NFATC1, USP7, S100B, C1QTNF1, NOD2, GNA12, NOTCH4, PDE1C, CDK2AP1, SYTL3, TBX15, BST2, CDH2, COL25A1, TRIM54, MPZL2, ARPP21, STOX2, RNF19A, CBX5, HHEX, BPIFB1, SLC7A6OS, NADK, GRM7, PRICKLE2, TAGLN3, GRIK1, KCNQ1, NET1, CMTM2, SALL1, DNAH9, IRF8, ANK1, TNFAIP8, MMRN2, ARHGAP45, NFATC4, SLC5A5, DTHD1, NALF1, CCL5, TFAP2A, EVA1A, PAM, C6orf47, APBB1, ELAVL2, ALDH1L1, HIC1, ITGA6, KIFC1, FOXK1, SATB2, MTURN, GSTM1, SFRP1, CPNE6, TIGIT, FIP1L1, TRIO, MTNR1A, DGKZ, BRMS1, KRT15, OTP, COL11A2, ARID5B, TAP1, AIF1, ACTL9, SP110, IRAG1, PAX8, COX19, TNXB, INS-IGF2, LYPD4, TBX18, DPP6, THSD4, ZC3H12D, TRIM2, VOPP1, LAIR1, NSG1, UNC5D, PAOX, GRAP2, ZMYND8, TREM2, RING1, SCNN1A, SLC22A2, THY1, WEE1, CHRNB1, GSTM5, TRIM9, KRT5, APBA2, BCL9, IL21, RARA, RPS6KA2, SLC49A4, DXO, YPEL4, WDR86, PDE4D, KALRN, RAB27A, MCF2L, UTS2B, CYREN, RUNX1T1, HTR1B, TNFSF13, SATB1, TRABD2B, GNGT2, THRB, RPS18, MEOX1, ASB2, CNR2, CXCR5, AMPD2, ZMIZ1, TMEM244, GALNT6, C1orf226, FAT1, TRIM29, ZSCAN1, RCAN1, SYNGAP1, ITGAL, TRPV6, NXN, PAPLN, RHBDF1, SULT1C4, FAM47E-STBD1, GRIA4, EBF2, RPL22, SYT1, ZBTB18, SEMA4B, IRX2, DDC, DLG2, TRPV3, KCNN2, CNR1, CD247, HLA-F, TTC6, STARD13, LAMA3, SLC1A5, CLASP2, KLF6, SLC44A4, RXFP3, SERPINA10, GNG4, CORO1C, IGFBP3, EYA4, PDCD1, RHOH, LDLRAD4, MSLN, SIX1, WRAP73, CDH8, PHACTR2, ACAP1, PRDM13, ZC3H7A, RBFOX1, NDRG2, ESR1, LTK, AMT, FCRL3, TLX3, C1orf162, GIT1, ZNF300, CLCN3, TMIGD2, RGS12, SEC14L3, RIMBP2, TREML2, FGF1, FOXG1, AGBL4, POU6F2, GPR6, ACSF3, DPYS, VCAM1, GSTA4, PSMB9, HIBCH, SYMPK, DGLUCY, SEL1L2, WBP1L, LIMK2, SLC43A2, PDE1B, FGF11, POU2AF1, OSR2, CHSY1, TCF19, MAD1L1, ZSCAN18, ZNRF3, SLC15A3, SLC12A5, GRIK2, KCNIP4, FEZ1, NOL12, PLCZ1, ASB10, NINJ2, NAV2, CASQ1, FBN2, AIM2, ERICH1, OR2I1, FAM53C, THSD7B, ZNF471, ITGAX, TP53TG5, FOXP1, PRRT1, PASK, HIVEP3, GRAMD1B, TRAF3IP2, BCL9L, LRTM1, SERPINA5, KSR1, PRR33, RSPH14, GRB7, HSPB6, FEZF1, GRM6, ANK3, VPS13D, TMCC1, TNF, TJP1, SPON2, CD226, NKX6-2, PRDM8, GALNT17, ZNF835, SH3PXD2B, IFNG, MVB12A, CC2D2A, DDR1, FAM13A

Column: 42003_2026_11232_MOESM4_ESM.xlsx-DMRs_co_vs_IOs_T_cells-symbol; 42003_2026_11232_MOESM4_ESM.xlsx-Fisher_t_co_vs_IOs-symbol
Genes (18): DOK7, ARID5B, MVB12A, MAD1L1, DPYS, DIP2C, PAX8, SP110, TRIM69, GFRA4, RHOJ, NINJ2, ZFP57, PTGR3, POU6F2, LDHC, RAD51B, TJP1

Column: 42003_2026_11232_MOESM4_ESM.xlsx-DMRs_ITPs_vs_IOs_T_cells-symbol; 42003_2026_11232_MOESM4_ESM.xlsx-Fisher_t_ITPs_vs_IOs-symbol
Genes (85): NFATC4, ARHGAP45, RSPH14, DTHD1, MGAT4A, TNFRSF1A, IER3, NFATC1, GNA12, POU2AF1, RAB27A, ZMYND8, STARD13, RIN1, GAL3ST4, BCL9L, PRRT1, SLC15A3, LAMA3, TIGIT, APLP2, SCNN1A, GPR68, GFI1, CHSY1, BCL9, MTURN, TMEM244, FOXK1, NLRP7, WEE1, MPZL2, FOXP1, GSTM1, PDE4D, GPR35, DTX1, DIP2C, PHACTR2, IL21, TNNT1, SLC7A6OS, PDCD1, SACK1A, GRAP2, CORO1B, ANK3, SBNO2, DDR1, B3GALT4, SEMA4B, ZBTB22, TMEM63A, TCF19, PSMB9, ZFP57, GNGT2, FCRL3, ATP8B2, GNG4, C1orf162, SATB1, APBB1, DUSP22, NET1, CCDC50, ITGA6, CES1, GDF7, USP7, EEIG1, IFNG, HIBCH, PRDM8, CPNE6, SYNGAP1, VPS13D, LAIR1, TTYH1, RHOH, MAP3K8, DGKZ, RNF19A, TRAF3IP2, FAM13A

Column: 42003_2026_11232_MOESM4_ESM.xlsx-DMRs_in_IEI_genes-symbol
Genes (18): IL21, SP110, TRAF3IP2, RHOH, PDCD1, POU2AF1, THBD, RAB27A, TNFSF13, OSTM1, IL12RB2, TAP1, NOD2, IFNG, IRF8, PSMB9, TNFRSF1A, GFI1

Column: 42003_2026_11232_MOESM6_ESM.xlsx-CLRs_Summe_incl_tissue_overlaps-symbol
Genes (140): PSMB9, IRX2, TNFRSF1A, MUC8, TAGLN, ANK1, VAX2, DGLUCY, PTCHD4, SLC7A6OS, ACAP1, TNFSF13, TRPC7, HLA-F, TRPC3, TCF19, SYNGAP1, SLC44A4, TREML2, HOXA6, CLPTM1L, KCNE1, COX19, CPNE6, FGF11, NTSR1, TNF, MVB12A, DOK7, KCNQ1, RGS12, SIM2, LAMA3, CDH2, ADGRA1, TNNT1, CDH8, BHLHE23, NLRP7, RHOJ, SERPINA10, IDH2, RAD51B, RPS6KA2, TNXB, RPS18, GSTM1, SEMA4B, ASB2, PRRT1, PASK, GPR35, RNF19A, NSG1, AMPD2, LY6G5C, TRIM2, HOXA5, ZNF471, NFATC4, BCL9L, RIMBP2, ARPIN, PNMA2, AGAP1, CES1, AIM2, STK32B, CCR6, TTYH1, IRX4, COL11A2, SFRP1, ZNF835, MPZL2, GPR68, RCAN1, IL21, RNF39, AIF1, PDCD1, CRISP2, THY1, MLPH, NKX6-2, DDR1, GNMT, ZSCAN1, EBF2, PAOX, SCNN1A, GSC, LAIR1, TREM2, GNA12, C6orf47, MMP2, SLC6A2, NEFL, ZSCAN18, FCRL3, DNAJC18, C1orf162, GSTM5, B3GALT4, SERPINA5, GATA5, CDH11, UTRN, PHACTR2, TACR1, EVA1A, KIFC1, INS-IGF2, ASCL2, NFATC1, RING1, NEUROG1, SMIM43, SLC5A5, TAP1, FXYD6, GBX2, NOTCH4, CXCR5, MAD1L1, VSTM1, IER3, CHRNB1, ZFP57, BST2, DYSF, LPCAT1, NKAIN4, VENTX, ZBTB22, OR2I1, CFAP90, ITGA6, DXO

Column: 42003_2026_11232_MOESM6_ESM.xlsx-CLRs_Summe_incl_tissue_overlaps-gene_id_02
Genes (6): CD81, CLU, LPAR5, NRM, FES, CHLSN

Column: 42003_2026_11232_MOESM6_ESM.xlsx-Overlapps_CLRs_ILEA04_1_DMBs-cluster_symbol
Genes (24): RPS18, TNF, B3GALT4, DXO, RING1, TAP1, AIF1, RNF39, LY6G5C, NOTCH4, DDR1, PSMB9, KIFC1, ZBTB22, COL11A2, HOXA5, SLC44A4, TNXB, SYNGAP1, TCF19, PRRT1, IER3, HOXA6, C6orf47

Column: 42003_2026_11232_MOESM7_ESM.xlsx-Fluidigm_TS_Expression_Results-Unnamed_0
Genes (40): MBD2, PRDM16, UTS2B, CCL5, FCRL3, HOXA10, DOK7, NFATC1, AIM2, AIF1, TNFRSF1B, HLA-F, TNFRSF1A, TAP1, PSMB9, ARID5B, RHOH, TERT, TGFB1, DNMT1, IL6, SEMA4B, TRIO, ITGA6, RAB27A, BCL9, SP110, TNFAIP8, MBD4, TRAF3IP2, ZNF714, ZFP57, OSTM1, NFKB1, CLPTM1L, ITGAL, RNF19A, SOX1, CXCR5, BCL9L
